Paper: PMC7392710
Gene lists read by software from the paper's tables and supplementary files (Rummagene). Names were converted to human gene symbols, whatever the organism studied; row order is not kept.

Column: 13287_2020_Article_1846.nxml--Gene_names
Caption: Kit with gDNA Eraser (Takara). In the present study, mRNA quantification was done for **1**  Gene primersRunx2ALPCOL1A1PPARγ2CCND3RC3H2PPP3CBCXCL12FKBP1AFKBP1BNCSTNP2RX7RIPK2SLC11A1TP53TNFSF14RC3H1TNFRSF4GAPDH
Genes (16): CXCL12, COL1A1, TNFSF14, PPP3CB, SLC11A1, TNFRSF4, FKBP1B, RC3H1, RC3H2, GAPDH, FKBP1A, CCND3, NCSTN, P2RX7, TP53, RIPK2
